Paper: PMC3030979
Source: Rummagene, which extracts columns of genes from supplementary tables. Genes are given as human symbols even where the study used another organism, and not in the table's order.

Column: v1.xml-Table_1-Gene_Symbol
Genes (52): OXSR1, TM9SF3, CCAR2, NCAPG, PTGES2, PCBP1, SNRPD1, H1-10, RPL21, P4HA1, RTN4, POLR1C, H1-5, PYM1, AKT1, LLGL2, MAT2A, FIS1, H1-4, DPYSL2, DDX3X, EIF2S1, LRRC59, ACTR3, PSMD2, H2AC18, DERL1, GRPEL1, OSTC, ALDH18A1, PLOD3, WFS1, NUCB1, MRPL12, ATP5PO, NDUFV2, SMC4, STARD10, VARS1, PDCD4, RPS7, PGLS, ASNS, BASP1, STUB1, INF2, PDHA2, USHBP1, SSH3, ATXN2L, DCPS, SEC23A
